Gene lists read by software from the paper's tables and supplementary files (Rummagene). Names were converted to human gene symbols, whatever the organism studied; row order is not kept.

Genes (5): ACTB, GPX4, GSDMD, NLRP3, SLC7A11
Column: v1.xml-Table_1-Target

Paper: PMC13813015
